Source: Rummagene, which extracts columns of genes from supplementary tables. Genes are given as human symbols even where the study used another organism, and not in the table's order.

Genes (11): HJURP ST6GALNAC3 MS4A4A CD3E P2RY10 KREMEN1 AFF3 FCER2 CCNB2 LILRA5 SIPA1L2
Column: Table1.docx-1-Unnamed_0

Paper: PMC11931141
